Paper: PMC2978930 (part 3 of 3)
Source: Rummagene, which extracts columns of genes from supplementary tables. Genes are given as human symbols even where the study used another organism, and not in the table's order.

Column: additional_file1.xls-42_signatures-Glinsky_et_al_2004; additional_file1.xls-42_signatures-Unnamed_61
Genes (17): ALDH4A1 AP2B1 BBC3 CCNE2 DCK DIAPH3 ECT2 EXT1 FGF18 FLT1 GMPS GSTM3 MCM6 MELK MS4A7 PALM2AKAP2 TGFB3

Column: additional_file1.xls-42_signatures-Modlich_et_al_2005
Genes (29): APBB2 ARL3 ASNS BTBD2 CCNB2 CCNG1 CD2BP2 DCTN4 DDB2 DKC1 EXOSC9 FHL2 GNG12 HDAC2 IMPDH2 KPNA2 LRIG1 MAD2L1 MKI67 NSA2 PDHB PLA2G7 PLCXD1 PRKAB1 PRR15L RBM47 RPL17-C18orf32 SRR XPA

Column: additional_file1.xls-42_signatures-Unnamed_63
Genes (27): APBB2 ARL3 ASNS BTBD2 CCNB2 CCNG1 CD2BP2 DCTN4 DDB2 DKC1 EXOSC9 FHL2 GNG12 HDAC2 IMPDH2 KPNA2 LRIG1 MAD2L1 MKI67 PDHB PLA2G7 PLCXD1 PRKAB1 PRR15L RBM47 SRR XPA

Column: additional_file1.xls-42_signatures-Hannermann_et_al_2005
Genes (41): ARHGEF18 ASIP ATP5ME CBL CBX3 CCN1 CDH12 CEP41 CFH CHD4 CHURC1-FNTB CKS1B CKS2 DMAC1 EGR1 ENTR1 EVI2B FDPS H2AZ2 H3-3A LSM7 MCM4 MLLT10 MRPL36 MRPS11 MTHFD2 NME1-NME2 PCBP2 PHF8 POLR2H PRC1 PSMA7 PTCD1 RPL35 SDF2 SLC26A4 SYT1 TIMM8B TNPO3 WAC ZNF596

Column: additional_file1.xls-42_signatures-Unnamed_65
Genes (42): ARHGEF18 ASIP ATP5ME ATP5MF CBL CBX3 CCN1 CDH12 CEP41 CFH CHD4 CHURC1 CKS1B CKS2 DMAC1 EGR1 ENTR1 EVI2B FDPS H2AZ2 H3-3A H4C2 LSM7 MCM4 MLLT10 MRPL36 MRPS11 MTHFD2 NME1 PCBP2 PHF8 POLR2H PRC1 PSMA7 RPL35 SDF2 SLC26A4 SYT1 TIMM8B TNPO3 WAC ZNF596

Column: additional_file1.xls-42_signatures-Paik_et_al_2004; additional_file1.xls-42_signatures-Unnamed_67
Genes (14): ACTB BAG1 BCL2 CCNB1 CD68 CTSV GAPDH GRB7 GSTM1 MMP11 MYBL2 PGR SCUBE2 TFRC

Column: additional_file1.xls-42_signatures-Chang_et_al_2004
Genes (579): ABCC5 ABHD14B ACCS ACIN1 ACSL3 ACSS2 ACTL6A ADAMTS1 ADD3 ADGRA2 AIMP2 ALKBH7 AMD1 ANG ANGEL1 ANKDD1A ANKRD10 ANKRD12 ANLN ANP32E APOD APOO APP ARHGAP12 ARHGEF3 ARHGEF40 ARID5B ARL4A ARMCX3 ASF1B ATAD2 ATOSA ATP6V0A1 AURKA AXIN2 AZI2 BARD1 BBC3 BCCIP BCL6 BDH2 BHLHE40 BIRC5 BLTP1 BRCA2 BRIP1 BUB1 BUB1B BUB3 C11orf24 C17orf58 C1RL C1S C1orf198 C2 CALCOCO1 CAMLG CASP3 CBLN3 CBX1 CCNA2 CCNB2 CCNF CCNG2 CCNL2 CCT5 CD46 CD82 CDC14B CDC25A CDC25C CDC6 CDCA4 CDCA5 CDCA7 CDCA8 CDK1 CDK11A CDK2 CDKL5 CDKN1A CDKN1C CDKN3 CENPA CENPF CENPM CENPN CENPO CENPQ CENPS CENPU CENPW CENPX CEP78 CHEK1 CKAP2 CKAP2L CKLF CKS1B CKS2 CLCF1 CLCN6 CLIC2 CMC2 CMSS1 CNTNAP1 COPB2 COPS6 COQ2 CORO1C COTL1 COX17 CPAP CPED1 CPQ CREBRF CRTAP CSF1 CST3 CTNS CTSF CYBRD1 CYCS CYP21A2 CYP27A1 DAB2 DBNDD1 DCBLD2 DCK DCLRE1B DDIAS DDIT3 DDX11 DDX60L DEPDC1 DEPDC1B DEPP1 DERL1 DHFR DIAPH3 DKC1 DLGAP5 DNAJC21 DNAJC9 DNM1 DONSON DPP7 DPYSL2 DTYMK DUSP22 DUT DYNLT1 E2F1 EBNA1BP2 ECHDC2 EEF1E1 EFHC1 EIF2AK1 EIF4E3 EIF4EBP1 EIF4G1 ELOC EMC1 EMP2 ENO1 EPHB1 ERLIN1 ERRFI1 ESCO2 ESYT2 ETF1 ETV1 EXO1 EXOSC8 EZH2 EZR F10 F3 FABP3 FABP5 FADS1 FADS2 FAM111B FAM167A FAM171B FAM216A FANCA FANCG FANCI FARSA FARSB FAXDC2 FBXO41 FCGRT FDPS FEN1 FLNC FOXM1 FUT8 FYCO1 FYRD1 G2E3 GABARAPL1 GABBR1 GAS2L3 GASK1B GATM GGH GINS2 GINS3 GLRX3 GLS GMNN GNG11 GNPTAB GPLD1 GSN GSTCD GSTM2 GTSE1 H2AC6 H2AX H2AZ1 H2AZ2 HACD2 HAS2 HAUS1 HDAC5 HECA HELLS HGSNAT HJURP HMGB1 HMGCS1 HMGN2 HMMR HNRNPAB HNRNPR HSD17B7 HYLS1 ID2 ID3 IDI1 IFRD2 IFT25 IGBP1 IGIP IL1R1 IL32 IL6ST IL7R ILF2 IMP4 INSIG1 IPO4 IRAK3 ISCU ITGA6 ITPKB JAG1 JPT1 JPT2 KDM5B KIF20B KIF22 KIF23 KIFC1 KIT KLHL24 KLHL5 KLKB1 KNTC1 KRR1 LDB1 LDLR LIPA LMNB1 LMNB2 LOXL2 LPIN1 LRIG2 LRP1 LRRC40 LSM3 LSM4 LSS LUM LYAR LYPLA2 MAD2L1 MAF MAGI2 MAGOHB MAN1A1 MAP3K8 MAPK13 MAPRE1 MBOAT1 MBP MBTD1 MCM2 MCM3 MCM4 MCM5 MCM6 MCM7 MCTS1 MED27 MEF2D MEGF8 MELK MET MFGE8 MFSD11 MIMS2 MKKS MNAT1 MND1 MNT MRPL15 MRPL37 MRPS16 MRPS28 MRTO4 MSMO1 MSN MT1F MT3 MTHFD1 MTURN MVD MXI1 MYBL1 MYBL2 MYCBP MYL6 MZT1 NCAPD3 NCAPH NCEH1 NCLN NCOA3 NDC1 NDRG1 NHP2 NKAPD1 NLN NLRP2 NME1-NME2 NOP16 NPTN NRIP3 NUCLEOLIN NUDT1 NUDT15 NUF2 NUP107 NUP35 NUP58 NUP85 NUP93 NUPR1 NUSAP1 NUTF2 NYNRIN OLFML2A OSBPL8 PA2G4 PAICS PARP14 PBK PBXIP1 PCLAF PCMTD1 PCNA PDAP1 PDCD4 PDIA4 PDK2 PDLIM7 PDZRN3 PFKP PFN1 PGM2 PHF19 PHF21A PHTF2 PIK3IP1 PIMREG PITPNC1 PKIG PKMYT1 PLA2R1 PLAAT4 PLAUR PLD3 PLG PLK1 PLK4 PLOD2 PLXNB1 PNN PNO1 PNRC1 POC1A POLE2 POLE3 POLR3K POR PPIH PRIM1 PRIM2 PRR11 PRUNE2 PSMA7 PSMC3 PSMD12 PSMD14 PSMD2 PSRC1 PTMA PTPRU PTS PTTG1 PWP1 PYROXD2 RAB11FIP2 RAB3B RAD51AP1 RANBP1 RANGAP1 RBM4 RBMX RECQL4 REV3L RFC2 RFC3 RFC4 RHOC RNASEH2A RNF138 RNF146 RNF213 RNF41 RPL37 RPN1 RPP40 RRM1 RRM2 RRM2B RUMY1 RUMY2 RUVBL1 SACK1D SAR1B SATB1 SCD SDC1 SELENBP1 SEPTIN11 SERF2 SERPING1 SESN1 SESN2 SF3B1 SFTPB SH3BP1 SH3BP5L SH3PXD2B SH3YL1 SHFL SKA1 SKA2 SKA3 SLC16A1 SLC22A17 SLC25A21 SLC25A36 SLC25A40 SLC25A5 SLC27A1 SLC29A2 SLC35E2B SLC40A1 SLPI SMC2 SMC4 SMS SMURF2 SNRNP70 SNRPA SNRPA1 SNRPB SNRPC SNRPD1 SNRPE SNX18 SPAG17 SPAG5 SPDL1 SPRYD7 SQLE SQOR SRM SSR3 ST6GAL1 STK17A SUMF1 SVEP1 SVIL TACC3 TAGLN TDP1 TEX30 TFDP2 TFPI2 TIMM50 TIMP1 TIMP2 TIPIN TMEM130 TNFAIP2 TNFAIP8 TNFRSF12A TNFSF13 TOMM40 TOP2A TP53INP1 TPI1 TPM1 TPM2 TPM3 TPRKB TPX2 TRA2B TRANK1 TRIM22 TRIP13 TSC22D1 TSC22D3 TSN TUBA3D TUBA4A TUBB TUBB4B TUBG1 TYMS UAP1 UBE2C UBE2J1 UBE2T UCK2 UMPS UQCR10 USP1 VAMP4 VDAC1 VTA1 WBP1L WBP2 WDHD1 WDR26 WDR54 WIPI1 WSB1 WSB2 WTAP YPEL3 YWHAH ZBTB17 ZBTB47 ZCCHC24 ZKSCAN1 ZNF106 ZNF83 ZNHIT2 ZNRD2 ZWILCH ZWINT

Column: additional_file1.xls-42_signatures-Unnamed_69
Genes (567): ABCC5 ABHD14B ACCS ACIN1 ACSL3 ACSS2 ACTL6A ADAMTS1 ADD3 ADGRA2 AIMP2 ALKBH7 AMD1 ANG ANGEL1 ANKRD10 ANKRD12 ANLN ANP32E APOD APOO APP ARHGAP12 ARHGEF3 ARID5B ARL4A ARMCX3 ASF1B ATAD2 ATOSA ATP5PO ATP6V0A1 AURKA AXIN2 AZI2 BARD1 BBC3 BCCIP BCL6 BDH2 BHLHE40 BIRC5 BLTP1 BRCA2 BRIP1 BUB1 BUB1B BUB3 C11orf24 C17orf58 C1RL C1S C1orf198 CALCOCO1 CAMLG CASP3 CBLN3 CBX1 CCNA2 CCNB2 CCNF CCNG2 CCNL2 CCPG1 CCT5 CD46 CD82 CDC14B CDC25A CDC25C CDC6 CDCA4 CDCA5 CDCA7 CDCA8 CDK11B CDK2 CDKL5 CDKN1A CDKN1C CDKN3 CENPA CENPF CENPM CENPN CENPO CENPQ CENPU CENPW CEP78 CHEK1 CKAP2 CKAP2L CKLF CKS1B CKS2 CLCF1 CLCN6 CLIC2 CMC2 CMSS1 CNTNAP1 COPB2 COPS6 CORO1C CORT COTL1 COX17 CPAP CPED1 CREBRF CRTAP CSF1 CST3 CTNS CTSF CYBRD1 CYCS CYP27A1 DAB2 DBNDD1 DCBLD2 DCK DCLRE1B DDIAS DDIT3 DDX11 DDX60L DEPDC1 DEPDC1B DEPP1 DERL1 DHFR DIAPH3 DKC1 DLGAP5 DNAJC21 DNAJC9 DNM1 DPP7 DPYSL2 DTYMK DUSP22 DUT DYNLT1 E2F1 EBNA1BP2 ECHDC2 EEF1E1 EFHC1 EIF2AK1 EIF4E3 EIF4EBP1 EIF4G1 ELOC EMC1 EMP2 ENO1 EPHB1 ERLIN1 ERRFI1 ESCO2 ESYT2 ETF1 ETV1 EXO1 EXOSC8 EZH2 EZR F10 F3 FABP3 FADS1 FADS2 FAM111B FAM167A FAM171B FAM216A FANCA FANCG FANCI FARSA FARSB FAXDC2 FBXO41 FCGRT FDPS FEN1 FLNC FOXM1 FUT8 FYCO1 FYRD1 G2E3 GABARAPL1 GAS2L3 GASK1B GATM GGH GINS2 GINS3 GLRX3 GLS GMNN GNG11 GNPTAB GPLD1 GSN GSTCD GSTM2 GTSE1 H2AC6 H2AX H2AZ1 H2AZ2 HACD2 HAS2 HAUS1 HDAC5 HECA HELLS HJURP HMGB1 HMGCS1 HMGN2 HMMR HNRNPAB HNRNPR HSD17B7 HYLS1 ID2 ID3 IDI1 IFRD2 IFT25 IGBP1 IGIP IL1R1 IL32 IL6ST IL7R ILF2 IMP4 INSIG1 IPO4 IRAK3 ISCU ITGA6 ITGB3 ITPKB JAG1 JPT1 KDM5B KIF20B KIF22 KIF23 KIT KLHL24 KLHL5 KLKB1 KNTC1 KRR1 LDB1 LDLR LIPA LMNB1 LMNB2 LOXL2 LPIN1 LRIG2 LRP1 LRRC40 LSM3 LSM4 LSS LUM LYAR LYPLA2 MAD2L1 MAF MAGI2 MAGOHB MAN1A1 MAP3K8 MAPK13 MAPRE1 MBOAT1 MBP MBTD1 MCM2 MCM3 MCM4 MCM5 MCM6 MCM7 MCTS1 MED27 MEF2D MEGF8 MELK MET MFGE8 MFSD11 MIMS2 MKKS MLLT6 MNAT1 MND1 MNT MRPL12 MRPL15 MRPL37 MRPS16 MRPS28 MRPS6 MRTO4 MSMO1 MSN MT1F MT3 MTHFD1 MTURN MVD MXI1 MYBL1 MYBL2 MYCBP MYL6 MZT1 NATD1 NCAPD3 NCAPH NCEH1 NCLN NCOA3 NDC1 NDRG1 NHP2 NKAPD1 NLN NLRP2 NME2 NOP16 NPTN NRIP3 NUCLEOLIN NUDT1 NUDT15 NUF2 NUP107 NUP35 NUP58 NUP85 NUP93 NUPR1 NUSAP1 NUTF2 NYNRIN OLFML2A OSBPL8 PA2G4 PAICS PARP14 PBK PBXIP1 PCLAF PCMTD1 PCNA PDAP1 PDCD4 PDIA4 PDK2 PDLIM7 PDZRN3 PFKP PFN1 PGM2 PHF19 PHF21A PHTF2 PIK3IP1 PIMREG PITPNC1 PKIG PKMYT1 PLA2R1 PLAAT4 PLAUR PLD3 PLEKHO2 PLG PLK1 PLK4 PLOD2 PLXNB1 PNN PNO1 PNRC1 POC1A POLE2 POLE3 POLR3K POR PPIH PRIM1 PRIM2 PRR11 PRUNE2 PSMA7 PSMC3 PSMD12 PSMD14 PSMD2 PSRC1 PTPRU PTS PTTG1 PWP1 PYROXD2 RAB11FIP2 RAB3B RAD51AP1 RANBP1 RANGAP1 RBM14 RBMX RECQL4 REV3L RFC2 RFC3 RFC4 RHOC RNASEH2A RNF138 RNF146 RNF213 RNF41 RPL37 RPN1 RPP40 RRM1 RRM2 RRM2B RUMY1 RUMY2 RUVBL1 SACK1D SAR1B SATB1 SCD SDC1 SELENBP1 SERF2 SERPING1 SESN1 SESN2 SF3B1 SFTPB SH3BP1 SH3BP5L SH3PXD2B SH3YL1 SHFL SKA1 SKA2 SKA3 SLC16A1 SLC22A17 SLC25A21 SLC25A36 SLC25A40 SLC25A5 SLC27A1 SLC29A2 SLC40A1 SLPI SMC2 SMC4 SMS SMURF2 SNRNP70 SNRPA SNRPA1 SNRPB SNRPC SNRPE SNX18 SOD2 SPAG17 SPAG5 SPDL1 SPRYD7 SQLE SQOR SRM SSR3 ST6GAL1 STK17A SUMF1 SVEP1 SVIL TACC3 TAGLN TDP1 TEX30 TFPI2 TIMM50 TIMP1 TIMP2 TIPIN TMEM130 TNFAIP2 TNFAIP8 TNFRSF12A TNFSF13 TOMM40 TOP2A TP53INP1 TPI1 TPM1 TPM2 TPM3 TPRKB TPX2 TRA2B TRIM22 TRIP13 TSC22D1 TSC22D3 TSN TUBA3D TUBA4A TUBB TUBB4B TUBG1 TYMS UAP1 UBE2C UBE2J1 UBE2T UCK2 UMPS USP1 VAMP4 VDAC1 VTA1 WBP1L WBP2 WDHD1 WDR26 WDR54 WIPI1 WSB1 WSB2 WTAP YPEL3 YWHAH ZBTB17 ZBTB47 ZCCHC24 ZKSCAN1 ZNF106 ZNF83 ZNHIT2 ZNRD2 ZWILCH ZWINT

Column: additional_file1.xls-42_signatures-Sorlie_et_al_2003
Genes (470): ABCD3 ABLIM1 ACADSB ACADVL ACBD4 ACER3 ACOX2 ACSF2 ACSL1 ACSS2 ACTG2 ADAM9 ADRA2A ADRM1 AGTR1 AGXT AKR1C1 AKR7A2 ALCAM ALDH3A2 AMFR ANG ANKRD27 ANP32E ANXA7 ANXA9 AP2S1 APBB2 APH1B APOD APPL2 AQP3 ARFRP1 ARHGAP35 ARL2BP ARMCX6 ARPC5 AS3MT ASAH1 ASF1A ATOSA ATOX1 ATP5IF1 ATP5MC1 ATP6V0B ATP6V1B1 ATP6V1G1 B3GNT5 BCAM BEX2 BEX3 BLVRA BMERB1 BMI1 BMP4 BST2 BTG3 BTN3A3 C18orf21 C19orf53 C1orf198 C2 C4B CA11 CA2 CACYBP CALU CAMK2N1 CANX CAPN12 CBR1 CCK CCND1 CCNE1 CD47 CD59 CDC123 CDC42BPA CDC42EP4 CDH1 CDH3 CDK6 CDKN2D CEACAM6 CENPN CFAP69 CHGB CHI3L2 CIB2 CISD1 CITED2 CKMT1A CLIP4 CLN5 CLP1 CNIH4 CNN3 CNTD1 COL6A3 COLEC12 COMMD4 COPA COQ8A COX6C CP CPA3 CRABP1 CRABP2 CRAT CTPS1 CTSH CUL1 CX3CL1 CXCL1 CYB5A CYBRD1 CYFIP2 CYP2A7 DDB1 DEGS1 DGUOK DHRS7B DIDO1 DIP2B DNPH1 DSC2 DUSP4 DXO EBNA1BP2 ECE1 ECHDC2 EFNB2 EIF4G3 ELF3 ENPP5 ENTPD6 EPB41 EPHX2 EPOR ERBB2 ERI3 ESR1 ETFA EXT2 F11R F2R FABP7 FADD FAM110A FAM222B FBP1 FECH FGFR4 FJX1 FKBP11 FLNB FLOT2 FLT1 FMO5 FMOD FOXA1 FOXA3 FOXC1 FXYD3 FZD1 FZD6 FZD7 FZD8 GABRP GALNT10 GALNT3 GARS1 GASK1B GATA3 GDPD3 GGH GLDC GLUD1 GNPNAT1 GNS GPI GPX4 GRB7 GRIA1 GRIA2 GSE1 GSTA4 GSTM2 GSTM3 GSTM4 GSTP1 GTF2H2 GYG1 H1-0 H1-2 H2BC21 HAPSTR1 HCFC1R1 HEXIM1 HMGCS2 HOXB5 HOXB6 HSD17B4 HSF2 HSPB8 HSPBP1 ID4 IFI6 IFRD1 IGBP1 IGFBP2 IGFBP5 IGLL1 INPP4B IPPK IRS1 ITGB1BP1 ITM2C ITPRID2 ITPRIPL2 JADE2 JMJD4 KAT6A KCNK1 KCTD15 KDELR2 KDELR3 KDM4B KDSR KIAA0319L KIT KLHL42 KRT13 KRT17 KRT5 LAD1 LAMA5 LAPTM4B LARP6 LBHD1 LGALS9 LIG3 LIPH LMAN2L LMO7 LOX LPCAT2 LPGAT1 LRBA LRRFIP1 LTF LXN MAFG MAP2K4 MAST4 MB MBOAT2 MCCC2 MCM3 MEAF6 MED13L MED24 MFGE8 MGRN1 MGST1 MGST2 MIIP MKNK2 MLLT11 MMP14 MMP15 MPHOSPH6 MPND MRTFB MST1 MSX2 MT1X MTSS1 MTURN MUC1 MX1 MYH9 MYO5B MYOF NAT1 NDP NDUFAF8 NLRP2 NME4 NPHP3 NPNT NPY1R NQO1 NRBF2 NRBP1 NRG1 NT5DC2 NUCLEOLIN NUDT15 NUMA1 ODF2 OS9 PAM PAPSS2 PBX1 PCSK1 PCSK7 PDCD4 PDGFRA PDK3 PEBP1 PEG3 PEMT PIEZO1 PIK3R1 PIP5K1A PIR PITPNA PLAAT3 PLAAT4 PLAT PLK2 PLOD1 PLOD2 PLSCR1 PLXNB1 PNKD PNPLA4 POLR2C POLR2F POLR3E POLR3H PON3 POSTN PPIF PPM1H PPP1R15A PPP2CB PPP6C PRAME PRDX4 PREP PRKACB PRSS23 PSMB10 PTK7 PTMS PTPRK PTPRM PTPRN2 QDPR RAB11FIP5 RAB31 RAB9A RABEP1 RACK1 RALGPS1 RALGPS2 RANBP6 RAPGEF3 RB1CC1 REEP5 REPS2 RERG RFC3 RGL2 RGS5 RPL10 RPL27A RPS23 RSF1 S100A1 S100A10 S100A11 S100P SAT1 SCNN1A SCRN1 SCUBE2 SDC2 SDHA SEC16A SELENBP1 SELENOS SEMA3C SENP3 SERINC1 SERPINH1 SGCE SH3YL1 SHC2 SHROOM3 SIAH2 SIGMAR1 SLC11A2 SLC16A2 SLC20A1 SLC39A6 SLC3A2 SLC40A1 SLC44A2 SLC49A3 SLC4A3 SLC5A6 SLC7A6OS SLC9A7 SLPI SMAD4 SMARCE1 SMDT1 SNED1 SNX13 SORBS2 SPG7 SQLE SRSF6 ST3GAL4 STARD3 STAT6 STEAP2 STK24 STK38 STOM STT3A STX5 STX7 SVEP1 TAP1 TBPL1 TCEA3 TCEAL1 TCF12 TCN1 TFAP2B TFF3 TFPI2 TGFBR3 THAP11 TLE3 TM9SF2 TMEM268 TMEM65 TMSB10 TNC TNRC6B TP53BP2 TRIM29 TRPS1 TTYH3 TUSC3 TWF1 UBA1 UBE2QL1 UNG USO1 UTP20 VAV3 VCL VGLL1 WHAMM WNT5A XBP1 YBX3 YPEL3 ZDHHC5 ZFP36L2 ZFX ZNF236 ZNF532 ZNF75D

Column: additional_file1.xls-42_signatures-Unnamed_71
Genes (461): ABCD3 ABLIM1 ACADSB ACADVL ACBD4 ACER3 ACOX2 ACSF2 ACSL1 ACSS2 ACTG2 ADAM9 ADRA2A ADRM1 ADSL AGXT AKR1C1 AKR7A2 ALCAM ALDH3A2 AMFR ANG ANKRD27 ANP32E ANXA7 ANXA8L1 ANXA9 AP2S1 APBB2 APH1B APOD APPL2 AQP3 ARFRP1 ARHGAP35 ARL2BP ARMCX6 ARPC5 AS3MT ASAH1 ASF1A ATOSA ATOX1 ATP5IF1 ATP5MC1 ATP6V0B ATP6V1B1 ATP6V1G1 B3GNT5 BCAM BEX2 BEX3 BLVRA BMERB1 BMI1 BMP4 BST2 BTG3 BTN3A3 C18orf21 C19orf53 C1orf198 C4B CA11 CA2 CACYBP CALU CAMK2N1 CANX CAPN12 CBR1 CCK CCL18 CCND1 CCNE1 CD47 CD59 CDC123 CDC42BPA CDC42EP4 CDH1 CDH3 CDK6 CDKN2D CEACAM6 CENPN CFAP69 CHGB CHI3L2 CIB2 CISD1 CITED2 CKMT1A CLIP4 CLN5 CLP1 CNIH4 CNN3 CNTD1 COL6A3 COLEC12 COMMD4 COPA COQ8A COX6C CP CPA3 CRABP1 CRABP2 CRAT CTPS1 CTSH CUL1 CX3CL1 CXCL1 CYB5A CYBRD1 CYP2A6 DDB1 DECR2 DEGS1 DGUOK DHRS7B DIDO1 DIP2B DNPH1 DSC2 DUSP4 EBNA1BP2 ECE1 ECHDC2 EFNB2 EIF4G3 ELF3 ENPP5 ENTPD6 EPB41 EPHX2 EPOR ERBB2 ERI3 ESR1 ETFA EXT2 F11R F2R FABP7 FADD FAM110A FBP1 FECH FGFR4 FJX1 FKBP11 FLNB FLOT2 FLT1 FMO5 FMOD FOXA1 FOXA3 FOXC1 FXYD3 FZD1 FZD6 FZD7 FZD8 GABRP GALNT10 GALNT3 GASK1B GATA3 GDPD3 GGH GLDC GLUD1 GNPNAT1 GNS GPI GPX4 GRB7 GRIA1 GRIA2 GSE1 GSTA4 GSTM2 GSTM3 GSTM4 GSTP1 GSTT4 GTF2H2 GYG1 H1-0 H1-2 H2BC21 HAPSTR1 HCFC1R1 HEXIM1 HMGCS2 HOXB5 HOXB6 HSD17B4 HSF2 HSPB8 HSPBP1 ID4 IFI6 IFRD1 IGBP1 IGFBP2 IGFBP5 IGLL1 INPP4B IPPK IRS1 ITGB1BP1 ITM2C ITPRID2 ITPRIPL2 JADE2 JMJD4 KAT6A KCNK1 KCTD15 KDELR2 KDELR3 KDM4B KDSR KIAA0319L KIT KLHL42 KRT13 KRT5 LAD1 LAMA5 LAPTM4B LARP6 LGALS9B LIG3 LIPH LMAN2L LMO7 LOX LPCAT2 LPGAT1 LRBA LRRFIP1 LTF LXN MAFG MAP2K4 MAST4 MB MBOAT2 MCCC2 MCM3 MEAF6 MED13L MED24 MFGE8 MGRN1 MGST1 MGST2 MIIP MKNK2 MLLT11 MMP14 MMP15 MPHOSPH6 MPND MRTFB MST1 MSX2 MT1X MTSS1 MTURN MUC1 MX1 MYH9 MYO5B MYOF NAT1 NDP NDUFAF8 NLRP2 NPHP3 NPNT NPY1R NQO1 NRBF2 NRBP1 NRG1 NT5DC2 NUCLEOLIN NUDT15 NUMA1 ODF2 OS9 PAM PAPSS2 PBX1 PCSK1 PCSK7 PDCD4 PDGFRA PDK3 PEBP1 PEMT PIEZO1 PIK3R1 PIP5K1A PIR PITPNA PLAAT3 PLAAT4 PLAT PLK2 PLOD1 PLOD2 PLSCR1 PLXNB1 PNKD PNPLA4 POLR2C POLR2F POLR3E POLR3H PON3 POSTN PPIF PPM1H PPP1R15A PPP2CB PPP6C PRAME PRDX4 PREP PRKACB PRSS23 PSMB10 PTK7 PTMS PTPRK PTPRM PTPRN2 QDPR RAB11FIP5 RAB31 RAB9A RABEP1 RACK1 RALGPS1 RALGPS2 RANBP6 RAPGEF3 RB1CC1 REEP5 REPS2 RERG RFC3 RGS5 RPL10 RPL27A RPS23 RSF1 S100A1 S100A10 S100A11 S100P SAT1 SCNN1A SCRN1 SCUBE2 SDC2 SDHA SEC16A SELENBP1 SEMA3C SENP3 SERINC1 SERPINH1 SGCE SH3YL1 SHC2 SHROOM3 SIAH2 SIGMAR1 SLC11A2 SLC16A2 SLC20A1 SLC39A6 SLC3A2 SLC40A1 SLC44A2 SLC49A3 SLC4A3 SLC5A6 SLC7A6OS SLC9A7 SLPI SMAD4 SMARCE1 SMDT1 SNED1 SNX13 SORBS2 SPG7 SQLE SRSF6 ST3GAL4 STARD3 STAT6 STEAP2 STK24 STK38 STOM STT3A STX5 STX7 SVEP1 TBPL1 TCEA3 TCEAL1 TCF12 TCN1 TFAP2B TFF3 TFPI2 TGFBR3 THAP11 TLE3 TM9SF2 TMEM268 TMEM65 TMSB10 TNC TP53BP2 TRIM29 TRPS1 TTYH3 TUSC3 TWF1 UBA1 UNG USO1 UTP20 VAV3 VCL VGLL1 WHAMM WNT5A XBP1 YBX3 YPEL3 ZDHHC5 ZFP36L2 ZFX ZIM2 ZNF236 ZNF532 ZNF75D

Column: additional_file1.xls-42_signatures-Weisz_et_al_2004
Genes (58): ABCG1 ACTG1 ACTN1 ADCY3 AK6 ANXA9 ATP5MC3 ATP9A BLVRB CCT4 CCT5 CD44 CEACAM5 CKS2 CLDN4 COX5A CYP2B6 DKC1 ERBB2 ERBB3 FEN1 FKBP4 GATA3 HPN HSPA8 IGFBP5 JUN LDHA LGALS1 MAD2L1 MARS1 MCM2 ME1 MGP MRPL3 MUC1 NHERF1 NOLC1 NRP1 NTRK1 PFKP PLEKHF2 PMAIP1 PNP RERG RXRA SCNN1A SLC25A5 SLC39A6 SNRPG STXBP1 TFF1 TFF3 TPD52L1 VARS2 XBP1 YARS1 ZNF703

Column: additional_file1.xls-42_signatures-Unnamed_73
Genes (57): ABCG1 ACTG1 ACTN1 ADCY3 ANXA9 ATP5MC3 ATP9A BLVRB CCT4 CCT5 CD44 CEACAM5 CKS2 CLDN4 COX5A CYP2B6 DKC1 ERBB2 ERBB3 FEN1 FKBP4 GATA3 HPN HSPA8 IGFBP5 JUN LDHA LGALS1 MAD2L1 MCM2 ME1 MGP MRPL3 MUC1 NHERF1 NOLC1 NRP1 NTRK1 PFKP PLEKHF2 PMAIP1 RERG RXRA SCNN1A SLC25A5 SLC39A6 SNRPG STXBP1 TAF9 TFF1 TFF3 TPD52L1 TUBB VARS2 XBP1 YARS1 ZNF703

Column: additional_file1.xls-42_signatures-Bieche_et_al_2004; additional_file1.xls-42_signatures-Unnamed_75
Genes (18): ANGPT2 DUSP1 EGR1 EREG FOS FOSB IGFBP7 IL6 JUN JUNB MKI67 MYCN NOS3 RASGRF1 ROBO2 TBXA2R THBD TNFRSF10A

Column: additional_file1.xls-42_signatures-Wang_et_al_2005
Genes (58): ABLIM1 ACACB ANAPC15 ANKHD1 AP2A2 ARHGDIB ATAD2 BCL2L14 C3 CAPN2 CBX3 CCNE2 CD44 CENPU CEP57 CLN8 CNKSR1 COL2A1 DUSP4 EEF1A2 ETV2 FEN1 FKBP2 FUT5 GAS2 GFOD2 GOLM1 GTSE1 H4C8 HDGFL3 IL18 KPNA2 MAP4 METTL25B MYH2 MYRF NCAPG2 NEURL1 ORC3 PARP4 PGAP6 PHF11 PLK1 POLQ PPP1CC PSMC2 RFX7 SLC35A1 SMC4 SUPT16H TACC2 TNFSF10 TNFSF13 UCKL1 YIF1A ZCCHC8 ZFP36L2 ZSWIM8

Column: additional_file1.xls-42_signatures-Unnamed_77
Genes (58): ABLIM1 ACACB ANAPC15 AP2A2 ARHGDIB ATAD2 BCL2L14 C3 CAPN2 CBX3 CCNE2 CD44 CENPU CEP57 CLN8 CNKSR1 COL2A1 DUSP4 EEF1A2 EIF4EBP3 ETV2 FEN1 FKBP2 FUT5 GABRQ GAS2 GFOD2 GOLM1 GTSE1 H4C8 IL18 KPNA2 MAP4 METTL25B MYH2 MYRF NCAPG2 NEFL NEURL1 ORC3 PARP4 PGAP6 PHF11 PLK1 POLQ PPP1CC PSMC2 RFX7 SLC35A1 SMC4 TACC2 TNFSF10 TNFSF13 UCKL1 YIF1A ZCCHC8 ZFP36L2 ZSWIM8

Column: additional_file1.xls-42_signatures-Huang_et_al_2003
Genes (150): ADAMDEC1 AKAP9 AKR7A2 ANAPC7 ANG APOL1 ARMCX2 ASAH1 ATP5F1D AURKA BABAM2 BEX4 BRCA1 BST2 BTF3 BTN3A2 BTN3A3 C1orf21 CASP4 CCDC28A CCL13 CCL17 CCL20 CD2 CD3D CDC50B CHI3L2 CIRBP CLDN8 COBLL1 COL4A6 CORO1A CRIM1 CTDSPL CXCL10 CXCL11 CXCL9 DCTD DLX2 DRC3 DUSP3 EIF3D ENPP1 ENTPD4 ERCC1 FARP1 FBXO9 FGFR4 FMO5 GAB2 GABBR1 GBP1 GBP2 GCH1 GLRB GLT8D1 GNG12 GNLY GZMB GZMK HLA-A HLA-C HLA-DMA IDO1 IFI27 IFI30 IFI35 IFI44 IFI44L IFI6 IFIT1 IFIT3 IFITM1 IFITM3 IFNGR2 IL2RG IRF1 IRF7 IRF9 ISG15 ISG20 ITPR1 JRK KIFC1 KLK11 LAG3 LAMC2 LAMP3 LCP1 LGALS3BP LGALS9 LILRB1 LLGL2 LRIG1 LTF MCAT MOAP1 MSC MTUS1 MX1 MX2 MYBL2 NCOA1 NME1-NME2 OAS1 OAS2 OASL OSBPL1A PDE4DIP PER2 PEX19 PIEZO1 PIGF PLAAT4 PLAUR PPL PPP2R5C PSME2 PTPRC RPL19 RSAD2 SALL2 SGK1 SHC2 SLC30A9 SMS SQLE SSBP2 STAT1 STMN1 TACSTD2 TAP1 TAP2 TNFRSF10B TNK1 TOP2A TOX4 TRIM21 TRIM26 TRIP6 TYMP TYMS UBE2C UBE2L6 UBE2S UNC13B WARS1 XAF1 XPO7 ZAP70

Column: additional_file1.xls-42_signatures-Unnamed_79
Genes (147): ADAMDEC1 AKAP9 AKR7A2 ANAPC7 ANG APOL1 ARMCX2 ASAH1 ATP5F1D AURKA BABAM2 BEX4 BRCA1 BST2 BTF3 BTN3A2 BTN3A3 C1orf21 CASP4 CCDC28A CCL13 CCL17 CCL20 CCL5 CCPG1 CD2 CD3D CDC50B CHI3L2 CIRBP CLDN8 COBLL1 COL4A6 CORO1A CRIM1 CTDSPL CXCL10 CXCL11 CXCL9 DCTD DLX2 DRC3 DUSP3 EIF3D ENPP1 ENTPD4 ERCC1 FARP1 FBXO9 FGFR4 FMO5 GAB2 GBP1 GBP2 GCH1 GLRB GLT8D1 GNG12 GNLY GZMB GZMK HLA-C HLA-DOB IDO1 IFI27 IFI30 IFI35 IFI44 IFI44L IFI6 IFIT1 IFIT3 IFITM1 IFITM3 IFNGR2 IL2RG IRF1 IRF7 IRF9 ISG15 ISG20 ITPR1 JRK KLK11 LAG3 LAMC2 LAMP3 LCP1 LGALS3BP LGALS9B LILRA2 LLGL2 LRIG1 LTF MCAT MOAP1 MSC MTUS1 MX1 MX2 MYBL2 NCOA1 NME2 OAS1 OAS2 OASL OSBPL1A PDE4DIP PER2 PEX19 PIEZO1 PIGF PLAAT4 PLAUR PPL PPP2R5C PSME2 PTPRC RPL19 RSAD2 SALL2 SCO2 SGK1 SHC2 SLC30A9 SMS SQLE SSBP2 STAT1 STMN1 TACSTD2 TNFRSF10B TNK1 TOP2A TOX4 TRIM21 TRIP6 TYMP TYMS UBE2C UBE2L6 UBE2S UNC13B WARS1 XAF1 XPO7 ZAP70

Column: additional_file1.xls-42_signatures-van_t_Veer_at_al_2002
Genes (349): ABL2 ACKR3 ACOX2 ADGRV1 AFF1 AGAP2 AHNAK AKAP19 ANK3 ANKRD50 ANO1 APCDD1 APPL2 ARB2A ART3 ASTN2 ATAD3A ATF3 ATF4 ATP8B1 ATR BAIAP2L2 BEX4 BLTP2 BMPR2 BPI BRD8 BYSL C1QTNF3 CA12 CA2 CALB2 CAMK2N1 CAPN13 CCDC74B CCDC82 CCL2 CD19 CD5 CDC42BPA CDH11 CENPF CEP57 CFAP184 CFAP45 CHGA CLEC11A CLIC6 CNGA1 COL23A1 COL3A1 COL4A1 COQ5 CPE CRACDL CREB3L2 CRTAP CRYM CSNK1A1 CTSF CTSK CXCR3 CYBB CYP4X1 CYS1 DCAF4 DCUN1D5 DDX21 DDX39A DENND3 DIP2C DKK3 DNAJA4 DNAJC2 DNALI1 DNTTIP2 DOP1B DRAP1 DUSP4 DUSP6 E2F2 ECI1 EEF1D EML4 EMP2 ENC1 EPDR1 EPHA4 ETFB F2RL1 FAM50B FBXL2 FCRL5 FMOD FOXN2 FRMD6 GALNT6 GALNT7 GATA3 GBP1 GEMIN4 GJA1 GLI3 GLIPR2 GLRX2 GLT8D2 GOLM1 GOSR1 GPC4 GPM6B GPR180 GPRC5C GREM1 HAGH HDGFL3 HEATR1 HEY1 HMGCS2 HSD11B2 HTRA1 IDO1 IFITM1 IGFBP2 IGFBP7 IGLL1 IL23A IL4I1 INHBC INPP4B INPP5J IRF5 IRX2 ISG20 ITGB5 ITGB6 ITGBL1 JAGN1 KANK2 KCNN4 KCTD6 KDM2B KIF9 KLF9 KLHDC9 KLHL2 KLHL42 KRT16 LAMP3 LASP1 LDOC1 LFNG LIMCH1 LMO4 LRIG3 LRRC17 LRRC59 LRRC8C LRRC8D LRWD1 LURAP1L LYAR MAP3K1 MAP7D3 MAST4 MATN2 MATN3 MAU2 MCM4 MEI1 MEIS3 MFSD2A MID1IP1 MIS18A MPDZ MPZL1 MS4A1 MTF2 MTMR2 MYBL1 MYLIP MZB1 NEO1 NEURL1B NIBAN2 NMB NME1-NME2 NOLC1 NPTN NQO1 NRBF2 NREP NTN3 NTN4 NUAK1 NUDT16L1 NUFIP2 ODF2L OGG1 P2RX5 P2RY10 PACSIN3 PALLD PALMD PARVA PDE8B PDLIM3 PDXK PGBD5 PHF20L1 PHLDB2 PIERCE1 PIEZO2 PIGT PIM2 PIP4K2A PLA2G10 PLAT PLCXD1 PLK2 PNMT POU2AF1 POU2F2 PPP1CB PPT1 PRDM6 PRKD1 PRKG1 PRRX2 PRSS23 PSME4 PTGR1 PUM3 PUS1 RAB11FIP3 RAB3B RBM38 REEP1 REEP5 RETSAT REXO2 RIGI RMND5B RNF114 RNF43 ROGDI RPL23A RPL5 RPS18 RPS24 RRP1 RRP1B RTCA S100A1 S1PR3 SAR1A SC5D SCAMP1 SDF2 SEC13 SEMA4D SERBP1 SERPINA6 SERPINF1 SFRP2 SFT2D2 SFXN5 SH3BP4 SLC11A2 SLC30A7 SLC40A1 SLC43A3 SLC5A6 SLC7A2 SLC9A2 SMOC2 SNPH SORD SOX10 SPAG5 SPARC SPDEF SSR1 STARD10 STK39 STXBP1 SULT1A2 SYNDIG1 SYNJ2BP TASOR2 TBC1D9 TCF7 TCTN1 TENT5C TFPI THEMIS2 TICRR TMBIM6 TMEM139 TMEM167A TMEM45B TMEM50B TMEM86A TMEM98 TMX4 TNFSF13B TNNT1 TOX3 TPPP3 TRABD2A TRAF3IP3 TRAF4 TRIP6 TRPM5 TSPAN15 TSPAN8 TSPYL4 TTC7A TTLL3 TYMP UBE2Q2 UBXN10 UCHL3 UCHL5 UNC119 UNC5B UQCRQ USP22 USP54 VEZF1 VGLL1 VIM VPREB3 VRK2 VRTN WDR43 WDR74 WLS WT1 WWOX XRN1 YBX1 YWHAH ZBTB41 ZDHHC17 ZFHX3 ZNF267 ZNF395 ZNF644 ZPR1

Column: additional_file1.xls-42_signatures-Unnamed_81
Genes (346): ABL2 ACKR3 ACOX2 ADGRV1 AFF1 AGAP2 AHNAK AKAP19 ANK3 ANKRD50 ANO1 APCDD1 APPL2 ARB2A ARPC4 ART3 ASTN2 ATAD3A ATF3 ATF4 ATP8B1 ATR BAIAP2L2 BEX4 BLTP2 BMPR2 BOP1 BPI BRD8 BYSL C1QTNF3 CA12 CA2 CALB2 CAMK2N1 CAPN13 CCDC74B CCDC82 CCL2 CD19 CD5 CDC42BPA CDH11 CENPF CEP57 CFAP184 CFAP45 CHGA CLEC11A CLIC6 CNGA1 COL23A1 COL3A1 COL4A1 COQ5 CPE CRACDL CREB3L2 CRTAP CRYM CTSF CTSK CXCR3 CYBB CYP4X1 CYS1 DCAF4 DCUN1D5 DDX21 DDX39A DENND3 DIP2C DKK3 DNAJA4 DNAJC2 DNALI1 DNTTIP2 DOP1B DRAP1 DUSP4 DUSP6 E2F2 ECI1 EEF1D EML4 EMP2 ENC1 EPDR1 EPHA4 ETFB F2RL1 F8A1 FAM50B FBXL2 FCRL5 FMOD FOXN2 FRMD6 GALNT6 GALNT7 GATA3 GBP1 GEMIN4 GJA1 GLI3 GLIPR2 GLRX2 GLT8D2 GOLM1 GOSR1 GPC4 GPM6B GPR180 GPRC5C GREM1 HAGH HEATR1 HEY1 HMGCS2 HSD11B2 HTRA1 IDO1 IFITM1 IGFBP2 IGFBP7 IGL IGLL1 IL23A IL4I1 INHBC INPP4B INPP5J IRF5 IRX2 ISG20 ITGB5 ITGB6 ITGBL1 JAGN1 KANK2 KCNN4 KCTD6 KDM2B KIF9 KLF9 KLHDC9 KLHL2 KLHL42 KRT16 LAMP3 LASP1 LDOC1 LFNG LIMCH1 LMO4 LRIG3 LRRC17 LRRC59 LRRC8C LRRC8D LRWD1 LURAP1L LYAR MAP3K1 MAP7D3 MAST4 MATN2 MATN3 MAU2 MCM4 MEI1 MEIS3 MFSD2A MICAL2 MID1IP1 MIS18A MPDZ MPZL1 MS4A1 MTF2 MTMR2 MYBL1 MYLIP NEO1 NEURL1B NIBAN2 NMB NME2 NOLC1 NPTN NQO1 NRBF2 NREP NTN3 NTN4 NUAK1 NUDT16L1 NUFIP2 ODF2L OGG1 P2RX5 P2RY10 PACSIN3 PALLD PALMD PARVA PDE8B PDLIM3 PDXK PGBD5 PHF20L1 PHLDB2 PIERCE1 PIEZO2 PIGT PIM2 PIP4K2A PLA2G10 PLAT PLCXD1 PLK2 PNMT POU2AF1 POU2F2 PPP1CB PPT1 PRDM6 PRKD1 PRKG1 PRRX2 PRSS23 PSME4 PTGR1 PUM3 PUS1 RAB11FIP3 RAB3B RBM38 REEP1 REEP5 RETSAT REXO2 RIGI RMND5B RNF114 RNF43 ROGDI RPS24 RRP1 RRP1B RTCA S100A1 S1PR3 SAR1A SC5D SCAMP1 SDF2 SEC13 SEMA4D SERBP1 SERPINA6 SERPINF1 SFRP2 SFT2D2 SFXN5 SH3BP4 SLC11A2 SLC30A7 SLC40A1 SLC43A3 SLC5A6 SLC7A2 SLC9A2 SMOC2 SNPH SOD2 SORD SOX10 SPAG5 SPARC SPDEF SPON1 SSR1 STARD10 STK39 STXBP1 SULT1A2 SYNDIG1 SYNJ2BP TASOR2 TBC1D9 TCF7 TCTN1 TENT5C TFPI THEMIS2 TICRR TMBIM6 TMEM139 TMEM167A TMEM45B TMEM50B TMEM86A TMEM98 TMX4 TNFSF13B TNNT1 TOX3 TPPP3 TRAF3IP3 TRAF4 TRIP6 TRPM5 TSPAN15 TSPAN8 TTC7A TYMP UBE2Q2 UBXN10 UCHL3 UCHL5 UNC119 UNC5B UQCRQ USP22 USP54 VEZF1 VGLL1 VIM VPREB3 VRK2 VRTN WDR43 WDR74 WLS WT1 WWOX XRN1 YBX1 YWHAH ZBTB41 ZFHX3 ZNF267 ZNF395 ZNF644 ZPR1

Column: additional_file1.xls-42_signatures-Chang_et_al_2003
Genes (84): ABL1 ACTR2 AK4 ALAS1 AP2S1 ATP5F1A ATP6V0D1 BAX BRD2 CLK2 CLPTM1 CLTB CRABP1 CTBP1 CTNNA1 CUL1 CYBA DDB1 DDX19A DDX23 DICER1 DNAL4 DRAP1 EEF1A1 EIF2AK2 EIF5B EMP3 EOLA2 EP400 ERGIC3 FAM168B FARSA FBL FBXL14 FCGRT FIBP FLII FUS GNB2 GPX4 GRN HSD17B4 LOXL1 LSM7 LYST MGST3 MRPS12 MUC1 NDUFS7 P4HB PCBP1 PDLIM5 PGAP2 PPP2R1A PRIM2 RAB31 RABAC1 RALY RAP1GDS1 RBPMS RER1 SAFB2 SAMM50 SDC4 SDF2 SGSH SIKE1 SLC25A1 SMN1 SPC25 SRSF4 STXBP2 TFAP4 TLE5 TNPO1 TRAK2 UBE2M UBE2S VAPB VWF WDR45B ZBTB20 ZNF3 ZNHIT1

Column: additional_file1.xls-42_signatures-Unnamed_83
Genes (83): ABL1 ACTR2 AK4 ALAS1 AP2S1 ATP5F1A ATP6V0D1 BAX CLK2 CLPTM1 CLTB CRABP1 CTBP1 CTNNA1 CUL1 CYBA DDB1 DDOST DDX19A DDX23 DICER1 DNAL4 DRAP1 EEF1A1 EIF2AK2 EIF5B EMP3 EOLA2 EP400 ERGIC3 FAM168B FARSA FBL FBXL14 FCGRT FIBP FLII FUS GNB2 GPX4 GRN HSD17B4 LOXL1 LSM7 LYST MGST3 MRPL12 MRPS12 MUC1 NDUFS7 P4HB PCBP1 PDLIM5 PPP2R1A PRIM2 PRKDC RAB31 RABAC1 RALY RAP1GDS1 RBPMS RER1 SAFB2 SAMM50 SDC4 SDF2 SGSH SLC25A1 SMN1 SPC25 SRSF4 STXBP2 TFAP4 TLE5 TNPO1 TRAK2 UBE2S VAPB VWF WDR45B ZBTB20 ZNF3 ZNHIT1
